Paper: PMC11624776
Source: Rummagene, which extracts columns of genes from supplementary tables. Genes are given as human symbols even where the study used another organism, and not in the table's order.

Column: bmjopen-14-11.nxml-Table_5-Subscale_total_scale
Genes (5): ATP5PF, F7, F2, F5, F3
